Paper: PMC2683878
Source: Rummagene, which extracts columns of genes from supplementary tables. Genes are given as human symbols even where the study used another organism, and not in the table's order.

Column: 1479-7364-3-2-128.nxml--Gene
Caption: that were significantly associated with the IC50 phenotype (Table 1, Supplementary Table 1 (Table **2**)BAALCC8orf76CD44CNTN5DKFZP586H2123IGSF4LRRC4CPAKI
Genes (7): BAALC C8orf76 CADM1 CD44 CNTN5 LRRC4C PAMR1
